Paper: PMC12890660
Source: Rummagene, which extracts columns of genes from supplementary tables. Genes are given as human symbols even where the study used another organism, and not in the table's order.

Column: fimmu-17-1701440.nxml-Table_2-mRNA
Genes (24): BCL2L11 DFFB DUSP1 FOXA1 FOXP2 GAB1 HMGB1 IL12A LDHA MAN2A1 MAPK14 MTCH2 NLRP3 PAX6 PDK4 ROCK2 SIRT1 SOCS6 STAT3 TGFBR2 TGFBR3 TLR4 TRAF6 ZEB1
